Paper: PMC6131778
Gene lists read by software from the paper's tables and supplementary files (Rummagene). Names were converted to human gene symbols, whatever the organism studied; row order is not kept.

Column: 12920_2018_Article_394.nxml--Genes
Caption: differential regulation of isoforms or exons. Five major types of alternative splicing events, alternative **3**  Comparison of differential isoform regulation between the three groups. The genes in bold font are those shared by two pairwise comparisons. The numbers in parenthesis are the number of events considered for the particular group comparison(7143)BMP1NFAT5OCEL1ORMDL1ST5ZNF84(5350)HILPDANBPF11NDUFV2NT5COXLD1RP4-583P15.15SRRM1TBC1D7(4946)AKIRIN1DDHD2DEKDPP3ELMOD3MPV17LRPS6KC1TCTN1TMEM116(4057)BAXFANCIHSD17B4MTA1TAB3(25,835)AC013394.2AC124789.1ARID1BATG10ATG7B3GALNT2BBS1BCL2L12BTBD7CD320CD59DCTDLINC00472MAPK9MIR4435-1HGPTK2RHBDD1RP4-717I23.3RPS6KB2SP3ST20-MTHFSTBL1XR1
Genes (21): H2AC17 B4GALT2 HPCAL1 CYBA CITED4 H2BC18 H2AC20 NDUFAF8 PTP4A2 IER5L CEBPD TMEM160 H3C13 H4C11 HNRNPAB MIF SLBP H2AC7 H2AC4 TPGS1 NICOL1

Column: 12920_2018_Article_394.nxml--AS_types
Genes (46): MIPOL1 DPY30 ZNF138 NOC2L PLA2G6 ZSCAN21 DCTD JOSD1 DSC3 TKFC TRIP6 UQCC1 SPDL1 C2CD5 SMTN RPRD2 CLSPN TMBIM6 PDE4DIP TTC23 PPDPFL NCSTN MPPE1 SERAC1 ZNF30 INTS14 TWF1 KCTD17 UBE2I NUMB SMARCC2 DBNL ZNF584 RAB40B VPS52 CDC42BPA MTMR2 FAAP100 SPATA20 SCMH1 PXK PIH1D1 MRRF GRB10 WBP1 COBLL1

Column: 12920_2018_Article_394.nxml--L_vs_Zero
Genes (33): CAPRIN2 ZNF639 IMMP1L ANKRD11 CDK5RAP3 YDJC HMGN1 ZNF678 LAMA4 CNOT2 CENPU ANGPT1 GPS2 UBE2I PTRH1 GABPB2 ZNF587 SETMAR SLC50A1 PEDS1 AGPAT2 NAA60 RACK1 KLHL5 TMBIM4 KMT5A YWHAB IMPDH2 CLEC2D CMTR2 TINF2 EIF4G2 KDM6A

Column: 12920_2018_Article_394.nxml--O_vs_Zero
Genes (33): ORMDL1 FANCI DEK MPV17L RHBDD1 DDHD2 ST20-MTHFS AKIRIN1 OXLD1 DENND2B TCTN1 HILPDA DPP3 NFAT5 MTA1 TAB3 BMP1 SRRM1 ZNF84 NBPF11 NT5C NDUFV2 ARID1B BBS1 TBC1D7 ELMOD3 CD59 HSD17B4 BTBD7 ATG10 DCTD RPS6KB2 CD320

Column: 12920_2018_394_MOESM1_ESM.xlsx-Supplemental_Table_S5-Unnamed_1; 12920_2018_394_MOESM1_ESM.xlsx-Supplemental_Table_S5-Unnamed_2
Caption: than 3% of the RNA reads, and the results were shown in Additional file **1**  Table S1. Statistics of RNA-Seq quality reads. Table S2. Mapping results. Table S3. Validation of dCas9-SAM mRNA and sgRNA expression (transcripts per million). Table S4. Distribution of reads in known types of RNAs. Table S5. Differentially expressed mRNA transcripts for all the three pairwise comparisons of the samples (O vs Zero, L vs Zero, and O vs L). Table S6. Distribution of the 12 types of alternative splicing events across samples. (XLSX 30 kb)
Genes (68): H3C13 TMEM160 ZNF160 COMTD1 GFUS CCDC85B ALKBH7 H3C4 TSPO NOP53 HPCAL1 NDUFAF8 IGFBP3 B4GALT2 H1-4 CEBPD RTN4 CDKN1C TPGS1 REPS2 MRPS34 DSC3 EVA1B BTAF1 H2AC11 H2AC25 SEMA4B MZT2A RRP12 CITED4 ZNF787 H1-10 NACC2 RUFY1 H2AC20 HBB C1orf53 PTP4A2 EGF FHDC1 H2AC12 H2BC18 MIF H4C9 H2AC7 ABHD17A NICOL1 H2AC4 SLBP TMEM238 APP IER5L H2AC17 H4C11 SCAND1 CEBPB IRF2BP1 CFD HGH1 HNRNPAB MAP2K2 H2AC21 TRIM26 CYBA UBE2M HSPB1 HDGF NXN
